Paper: PMC8831973
Gene lists read by software from the paper's tables and supplementary files (Rummagene). Names were converted to human gene symbols, whatever the organism studied; row order is not kept.

Column: JCMM-26-977.nxml--Target
Caption: to chemotherapy and radiotherapy. MiR‐381 is downregulated in RCC, supporting its tumour‐suppressive role (Table **6**)  Biological role of miR‐381 in urogenital cancersCBP/β‐catenin/LEF‐1WEE1cyclin A2/CDK6cyclin A2METARUBE2CYY1PIK3CAIGF‐1RFGF‐7HOXA13
Genes (7): AR, HOXA13, MET, WEE1, UBE2C, YY1, PIK3CA
